Gene lists read by software from the paper's tables and supplementary files (Rummagene). Names were converted to human gene symbols, whatever the organism studied; row order is not kept.

Genes (37): CCL11, CCL19, CCL2, CCL20, CCL3, CCL4, CCL5, CD274, CD40LG, CX3CL1, CXCL1, CXCL10, CXCL2, EGF, FAS, FASLG, IL10, IL11, IL13, IL15, IL17A, IL17C, IL18, IL2, IL27, IL3, IL4, IL5, IL6, IL6R, IL7, SPP1, TNF, TNFRSF13B, TNFSF10, TNFSF13B, VEGFA
Column: fimmu-13-842150.nxml--Biomarker

Paper: PMC8979161
